Paper: PMC8919919
Gene lists read by software from the paper's tables and supplementary files (Rummagene). Names were converted to human gene symbols, whatever the organism studied; row order is not kept.

Column: fmicb-12-817615.nxml--Sample_name
Caption: in each of the 12 samples, and the effective quality control rate was 66.61% (**Table 3**)  Data preprocessing, statistics, and quality controlH1H2H3H4H5H6C1C2C3C4C5C6Average
Genes (7): C2 C3 C4A C5 C6 HMX1 RLN2
